Source: Rummagene, which extracts columns of genes from supplementary tables. Genes are given as human symbols even where the study used another organism, and not in the table's order.

Genes (7): CD19 CD22 CD33 CD7 IL3RA KLRK1 TNFRSF17
Column: 277_2025_Article_6538.nxml-Table_1-Specific_target

Paper: PMC12552347
